Gene lists read by software from the paper's tables and supplementary files (Rummagene). Names were converted to human gene symbols, whatever the organism studied; row order is not kept.

Genes (11): CCL11, HMGB1, IL13, IL17A, IL5, IL6, IRF3, IRF7, IRF9, TLR9, TNFSF13B
Column: aair-12-994-s002.xls-aair-12-994-s002-Unnamed_1
Caption: primers were purchased from GenoTech (Daejeon, Korea); sequences of the primers are listed in **Supplementary Table S2**  Supplementary Table S2Sequences of primers used for qPCR

Paper: PMC7492509
